Paper: PMC4131181
Gene lists read by software from the paper's tables and supplementary files (Rummagene). Names were converted to human gene symbols, whatever the organism studied; row order is not kept.

Column: cdd201469x23.xls-54-_RITA_unique_p53_targets-Supporting_table_6
Caption: Click here for additional data file
Genes (48): CBLB, CYRIB, PCM1, COL13A1, TMF1, TET2, EDEM3, FRMD6, TMEM165, SETX, ACSL3, TAF4, RABGAP1, NPC1, KAT7, HEATR5A, MBNL1, ZDHHC17, WDR44, PPCDC, SMURF1, TRIB1, TAX1BP1, SPICE1, HMBOX1, RERE, DMXL1, GTF2IRD1, GTF2I, SLITRK6, ITGB4, NUMB, VPS37C, DGKD, DSP, RBM47, LEPROTL1, ARL13B, CERT1, GAREM1, PUM2, GRAMD2B, ANKRD11, ITGB6, SMURF2, LARP1, FHIP2A, BMAL1

Column: cdd201469x22.xls-173-_common_p53_targets-Supporting_table_5
Caption: Click here for additional data file
Genes (160): FNDC3B, MAX, VAV3, DAAM1, YEATS2, FUT8, TAMM41, IREB2, KDM3A, TRPS1, TBC1D8, CCSER2, RARA, ZC3H4, TOM1L2, PIK3C2B, PKN2, CPEB4, ITSN1, PTPN4, IGFBP5, GLG1, ABCC3, WWP1, SEC31A, CAPN2, KIAA0232, OTUD7B, ASAP1, ABTB2, PTEN, CDK12, PRKAG2, TRIM33, CCDC90B, FAT1, ANKRD12, GPRC5A, SRSF3, EPB41L5, TMEM168, RUNX1, CNOT4, RBMS1, BTRC, ATP2A2, SUSD6, TAF1B, CAMSAP1, TNFAIP8, ARFGEF2, TPD52, PHF14, FBXO11, ARHGAP8, GRHL2, PLEKHA6, TEX10, GLCCI1, ARHGEF3, BHLHE40, CHD9, SLC38A9, INSIG2, MSL2, STAMBPL1, KDM6A, CROT, RB1CC1, BASP1, APC, NFYC, SAP130, TAB2, EEIG1, SPRED2, AKAP9, ZFHX3, KMT5B, AHNAK, CCN2, ZNF710, SYNJ2, RREB1, P2RY6, LATS2, SNX13, KICS2, FOXP1, WNK1, SLC12A2, RBM27, KLHL20, ANKRD50, SELENOI, SEMA3C, PRMT3, CLDN1, ATF7IP, YTHDC2, ZMYND8, RBPJ, TSPAN14, MED4, TNFRSF11B, FRYL, SMAD3, VRK2, PRR14L, BCLAF3, TJP1, HSD17B12, POLR3B, PIK3R3, UBE2H, ATXN7L1, NEK7, AEBP2, UBR3, INO80, NCOA3, YLPM1, USP9X, GATAD2B, USP34, TXNRD1, ARNT2, PHF20, PTPN21, SMAD7, UGGT2, EHF, TMEM131L, IGF1R, SLMAP, MAPK8, APPBP2, CREBBP, PITPNB, MAST4, PTPN13, IRF2BP2, CRAMP1, FBXW11, FERRY3, ACSF3, GPR158, CHD2, CUL3, MYO1B, KIAA1217, SGMS1, PPP2R3A, DLG1, TNRC18, ARHGAP5, SAMTOR, ITGA6, EFR3A, EIF4G3
